Paper: PMC8874515
Gene lists read by software from the paper's tables and supplementary files (Rummagene). Names were converted to human gene symbols, whatever the organism studied; row order is not kept.

Column: ijms-23-02211.nxml--Transcriptome
Caption: DEPs, and Kub-sites which were common in all three-omics data sets (Figure 4G,H and **Table 2**)  Endocytosis associated differentially expressed common genes in the Transcriptome, Proteome, and Ubiquitylome in response to HBV infectionGene NameSCAMP1SCAMP3AP2A2ATP6V0D1CANXCHMP1BDNM2EGFREPN1EPS15L1HGSHSPA8ICAM1IQGAP1ITCHITSN2NCLNEDD4LNME1NPC1NUMBPLD1RAB10RAB8ASCRIBSFPQSH3GL1SNX3STAM2STX4TFRCVAMP8VPS3
Genes (33): ICAM1, ITCH, SCRIB, EPS15L1, SFPQ, STX4, AP2A2, SCAMP1, TFRC, CHMP1B, NUCLEOLIN, CANX, HGS, SCAMP3, IQGAP1, HSPA8, EGFR, PLD1, NUMB, RAB8A, SH3GL1, ITSN2, RAB10, ATP6V0D1, VAMP8, STAM2, NEDD4L, NPC1, SNX3, DNM2, NME1, TGFBRAP1, EPN1
